Paper: PMC8467313
Source: Rummagene, which extracts columns of genes from supplementary tables. Genes are given as human symbols even where the study used another organism, and not in the table's order.

Column: nutrients-13-03041.nxml--Gene
Caption: **Table 1**  List of primer sequences used for qPCR analysisGPR41GPR43GPR109AOlfr78ReninAGTACEACE2AT1RAT2RAHRAHRRCYP1A1ARNTTIPARPR18S
Genes (12): ACE2 AGT TIPARP FFAR3 AHR ARNT FFAR2 AGTR1 HCAR2 AHRR CYP1A1 ACE
